Paper: PMC10592587
Gene lists read by software from the paper's tables and supplementary files (Rummagene). Names were converted to human gene symbols, whatever the organism studied; row order is not kept.

Column: 1678-2674-acb-38-e384623.nxml--Category
Caption: 1h, and 18 differentially expressed proteins associated with autophagy were found, as shown in **Table 2**  Autophagy-associated differential proteinsBiological processANXA7VPS4AVPS11VPS39STAM2ATG7LRSAM1VTA1VPS25SIRT2CHMP6VPS37AMAP1SARSBVTI1ATBC1D17MVB12ANRBF2
Genes (18): ARSB, TBC1D17, VPS11, ANXA7, VPS25, STAM2, VPS4A, VTA1, NRBF2, VTI1A, SIRT2, MAP1S, VPS39, LRSAM1, MVB12A, ATG7, VPS37A, CHMP6
